Paper: PMC11476214
Gene lists read by software from the paper's tables and supplementary files (Rummagene). Names were converted to human gene symbols, whatever the organism studied; row order is not kept.

Column: 12915_2024_2026_MOESM2_ESM.docx-9-Codon_3
Genes (9): GAA, GCA, GCG, GGCT, GGT1, GLS, GLYAT, GUCY2C, QPCT
